Source: Rummagene, which extracts columns of genes from supplementary tables. Genes are given as human symbols even where the study used another organism, and not in the table's order.

Genes (89): NAP1L1, PSMD13, APOD, KRIT1, TLNRD1, PSMA6, HSPD1, AIFM1, KRT82, PSMB2, PSMD3, CEP170, ATP5F1A, PSMD1, TPP2, RPL5, PDCD10, HACD3, H2BC8, RPLP2, GLRX3, TBC1D4, RPL36A, RBMXL1, PSMD2, DICER1, SLC25A10, CMBL, NME1, CSTB, YWHAH, PSMA3, SYNE2, CLU, RPS26, SRSF5, PSMC4, RBM34, HUWE1, ITGB1BP1, KRT32, RPL23A, PSMC5, TUBB4A, RPL10A, EIF2S2, MACF1, PSMD6, H1-10, PSMC1, RCN2, SLC25A11, HSPA4, VCAN, PSMA4, IMMT, KRT34, DNAJA2, GRWD1, ATP2A2, STUB1, PSMB6, PSMB5, DNAJA1, RPL36, GRB2, ATP1A1, GCN1, KRT35, PSMD11, STK25, CCM2, PTK2, SEC16A, PSMA7, PSMA5, NUBP1, RPL21, GEMIN4, PSMC3, RPL32, PSMC6, PSMA1, FANCI, EMD, SLC25A13, UBR4, MAP1B, CEP85
Column: JCB_202310030_TableS1.xls-Putative_TLNRD1_binders-Gene_name

Paper: PMC11252447
